Paper: PMC5821586
Source: Rummagene, which extracts columns of genes from supplementary tables. Genes are given as human symbols even where the study used another organism, and not in the table's order.

Column: v1.xml-Table_5-Association_with_bone_mineral_density_Z-score_change_from_diagnosis_to_week_120a
Genes (14): C9orf72, COL11A1, DLG2, IRF8, MUC16, NCAM1, NELL1, NFIB, OLFML2B, PPTC7, RNF130, SRGAP3, TLL1, ZNF496
